Gene lists read by software from the paper's tables and supplementary files (Rummagene). Names were converted to human gene symbols, whatever the organism studied; row order is not kept.

Genes (307): PTCH1, GPRC5C, RUBCNL, KIAA0513, FAM110B, EDN2, PLK2, NUAK2, FOXA2, ZNF804A, JUNB, TRIM69, MTCL1, INHBA, PPME1, SCAF11, ABCB1, ITGA5, OSGIN1, TMC3, ADAMTS5, PRAG1, CYP2S1, ADGRE5, TMCC3, AARD, RGS3, TNFSF18, PPP1R3C, FRMPD3, IL22RA1, FAM174B, CNKSR2, FRY, GJB2, SEMA4B, FAM234B, CCNJL, CDV3, TPPP, GADD45B, SPSB1, ID4, LIFR, TNS4, BDKRB2, UBALD2, MR1, EPHB3, IRAK2, SYDE2, ZNF92, KLF17, BTBD3, NPR3, IGFL2, KANTR, RTN4RL1, PLEKHA7, TMOD2, P2RY2, ERBB3, TNFRSF9, KCND2, JCAD, RRS1, CITED2, DGKH, SPX, RIN2, DKK1, OXTR, MINDY2, INKA2, NDRG4, CBR3, LHX1, FAM43A, PGF, CSPG4, GNAZ, CEBPD, CCN2, ARHGAP30, LATS2, SKP2, TUFT1, LIPG, CCDC148, ZFPM1, TRPS1, EVA1C, KIAA0040, LYPD3, AMPD3, HOXA5, SLC26A9, BDNF, PER2, SLC7A8, RND3, GCNT4, CYP3A5, TTLL1, ARL5B, TBX3, CDC42EP3, IRF2BPL, POLR1G, GRAMD2A, STARD13, RNF144B, GREB1L, GRB7, SLC25A17, ASIC2, TRIM47, ZNF708, SACK1A, NADK2, SAMD11, LRIG1, CAPN5, ZNF460, GDF15, CHST1, CCN1, SLC2A3, KSR1, ELF3, CDC42EP4, LBH, KLF16, CHML, VDR, CD248, GUCY1A2, CYP1A1, GATA5, TSPAN18, IVL, RSPO1, RASAL2, WWC2, CLIC5, ADAT2, ZBED2, ARHGAP28, PLEKHH3, ZXDA, THBD, PXDC1, TRIM58, RRAD, CAMKK1, EFR3B, NABP1, ADAMTS9, TUBB3, DAB2, TUBB2B, GMPR, ABL2, ZNF780A, LMBRD2, KCNA4, HES2, PLCH2, STX11, FRMD4A, SLC25A25, ABHD6, TMEM170B, BLACAT1, PLLP, TUBB2A, RTN4RL2, GDF6, RAB7B, NUAK1, TRANK1, ABCG1, CYP1B1, RPP25, SNAI1, ANKHD1, IRS1, AMOTL2, ADAMTS1, FGF1, FAT4, ZNF738, FAT1, CALHM2, ZNF431, CDKN1C, JPH1, BAMBI, IKZF2, SLC19A3, MID1, ADGRF4, FANCB, DDIT4, ZNF367, SOX6, KLF2, B3GNT7, PLCB4, SEC14L2, PHLPP1, NPPB, FBXO32, THBS1, S100A4, HMOX1, MYCL, ASPM, PCDH9, PKP2, GJA1, MTSS1, ARHGAP29, DLX2, RAC2, STXBP6, BDKRB1, EXPH5, GPER1, NOS1AP, CSF1, CD274, FGF2, ZBTB7C, BCL3, IL6, RTKN2, ZNF493, EPGN, KCNB1, IRF7, RGS7, PPP2R2B, SERTAD4, SYNPO2L, RGS2, SHISAL1, GEM, GATA3, FGFBP1, TNFRSF1B, C1QL4, MLKL, CAVIN2, SMIM5, RAPGEF2, TIPE3, RNF227, LHX4, MSC, OTUD1, AP4E1, KBTBD8, NOCT, FJX1, SAA2, NFE2, DDX20, ZNF714, USP43, RND1, MSX1, ZNF780B, PAWR, AHRR, IRF1, KCND3, ANKRD1, FGD3, PCDH1, NRP1, DAAM2, SMTNL2, IL1A, TNFSF4, FAM89A, KIAA1217, PTGES, LRIG3, P2RX7, FGF9, F3, ROR1, SH2D4A, PAG1, CRABP2, TNFRSF1A, MBOAT1, FRMD4B, FMN2, RAB30, BMP4, ADAMTS15, RIMS2, AQP1, PTPRH, CORO1A
Column: elife-78810-supp3.xlsx-2uM_Treatment-ADM
Caption: treatment, and the majority of them changed in a dose-dependent manner (Figure 4e and **Supplementary file 3**)  List of differentially expressed genes under MYF-03–69 treatments

Genes (90): IL22RA1, CDC42EP3, ADAMTS1, MBOAT1, TRPS1, EPHB3, P2RY2, FRMPD3, DDIT4, ERBB3, TMCC3, PRAG1, RNF227, ZNF92, RRS1, NOCT, KLF16, PPP1R3C, FBXO32, IRS1, ABCG1, KCNA4, JPH1, SLC2A3, SYNPO2L, TNFSF18, BDKRB2, RRAD, INHBA, DBP, ELF3, GPER1, BCL3, CDKN1C, CCN1, NPPB, MYCL, ADGRF4, F3, STX11, CAVIN2, ABL2, RAB7B, AQP1, ZNF431, SENP3, TNFSF4, PCDH9, LHX1, GDF6, DLX2, OTUD1, TUFT1, STXBP6, SERTAD4, CYP1B1, DDX20, PAG1, GDF15, SMTNL2, MID1, TPPP, RHOU, FAM174B, SEMA6D, PPME1, ZNF714, RORC, PTX3, RNF144B, GNAZ, THBD, IL6, TRIM58, MSX1, GADD45B, SAMD11, CNKSR2, PTPRH, POLR1G, ZNF804A, THBS1, FRMD4B, PRR5L, ANKRD1, RUBCNL, INKA2, ADM, SYDE2, IKZF2
Column: elife-78810-supp3.xlsx-0_5_uM_Treatment-CTGF
Caption: treatment, and the majority of them changed in a dose-dependent manner (Figure 4e and **Supplementary file 3**)  List of differentially expressed genes under MYF-03–69 treatments

Genes (48): NQO1, FOSL1, JUN, PKN2, CRYBB3, TEAD4, NCKAP1, ARPC4, HMGXB3, VCL, ATG5, PHACTR4, PLA2G12B, B3GAT3, TAS2R16, ACTR3, RPF2, TXNDC9, ABCD3, YAP1, MRAS, ZBTB25, LEFTY1, AGL, PPT2, TAX1BP3, RAPH1, ZNF394, RGMA, FAM234B, MARK2, RAD54L, DSC2, TP53BP2, TEAD1, PLPP4, WWTR1, ZC2HC1C, BCAR3, ALG6, CES1, CENPF, NUP205, B3GALT6, FGFR1, TAPBPL, HP, DOK7
Column: elife-78810-supp5.xlsx-Correlation_analysis-Gene
Caption: dataset (DepMap) provided the highest correlation with the sensitivity profile (Figure 5—figure supplement 1, **Supplementary file 5**)  Correlation analysis of MYF-03–69 PRISM sensitivity profile and gene DepMap dependency scores

Paper: PMC9728995
